Paper: PMC13551704
Source: Rummagene, which extracts columns of genes from supplementary tables. Genes are given as human symbols even where the study used another organism, and not in the table's order.

Column: 10020_2026_1520_MOESM1_ESM.docx-2-Name
Genes (7): COL1A1, COL1A2, COL3A1, FN1, GAPDH, IL1A, IL6

Column: 10020_2026_1520_MOESM1_ESM.docx-3-Name
Genes (8): AKT1, COL1A1, COL3A1, GAPDH, ITGA2B, PECAM1, PF4, VEGFA
